Paper: PMC11430852
Gene lists read by software from the paper's tables and supplementary files (Rummagene). Names were converted to human gene symbols, whatever the organism studied; row order is not kept.

Column: gels-10-00608.nxml-Table_1-Formulation
Genes (10): F12 F2 F11 F8 F7 F3 ATP5PF F5 F10 F9
